Paper: PMC6748966
Source: Rummagene, which extracts columns of genes from supplementary tables. Genes are given as human symbols even where the study used another organism, and not in the table's order.

Column: 41598_2019_49718_MOESM2_ESM.xlsx-loading_of_pcs_of_GE-Unnamed_0
Caption: between different approach. Detailed estimation results of the PC loadings are provided in Table **S1**  Table S1
Genes (284): AADAT AANAT ABL1 ACAT1 ACAT2 ACMSD AFMID AIRE AKT1 AKT2 AKT3 ALDH1B1 ALDH2 ALDH3A2 ALDH7A1 ALDH9A1 ANAPC10 ANAPC11 ANAPC13 ANAPC2 ANAPC4 ANAPC5 ANAPC7 AOX1 ARHGDIA ARHGDIB ASMT ATF4 BAD BAX BCL2 BDNF BIRC2 BIRC3 BIRC6 BRAF BRCA1 BTRC CALM1 CALM3 CALML3 CALML5 CALML6 CAMK2A CAMK2B CAMK2D CAMK2G CAMK4 CAT CBL CBLB CBLC CDC16 CDC20 CDC23 CDC26 CDC27 CDC34 CDC42 CRK CRKL CSK CUL1 CUL2 CUL3 CUL4A CUL4B CUL5 CUL7 CYP1A1 CYP1A2 CYP1B1 DDB1 DDB2 DDC DET1 ECHS1 EHHADH ERCC8 FANCL FASLG FBXO2 FBXO4 FBXW11 FBXW7 FBXW8 FOXO3 FRS2 FZR1 GAB1 GCDH GRB2 GSK3B HAAO HADH HADHA HERC1 HERC2 HERC4 HRAS HUWE1 IDO1 IDO2 IKBKB IL4I1 INMT IRAK1 IRAK2 IRAK3 IRAK4 IRS1 IRS2 IRS4 ITCH JUN KEAP1 KIDINS220 KLHL13 KLHL9 KMO KRAS KYNU MAGED1 MAOA MAOB MAP2K1 MAP2K2 MAP2K5 MAP2K7 MAP3K1 MAP3K3 MAP3K5 MAPK1 MAPK10 MAPK11 MAPK12 MAPK13 MAPK14 MAPK3 MAPK7 MAPK8 MAPK9 MAPKAPK2 MDM2 MGRN1 MID1 NEDD4 NEDD4L NFKB1 NFKBIA NFKBIB NFKBIE NGF NGFR NRAS NTF3 NTRK1 NTRK2 NTRK3 OGDH OGDHL PDK1 PIAS1 PIAS2 PIAS3 PIAS4 PIK3CA PIK3CB PIK3CD PIK3CG PIK3R1 PIK3R2 PIK3R3 PIK3R5 PLCG1 PLCG2 PML PPIL2 PRDM4 PRKCD PRPF19 PSEN1 PTPN11 RAC1 RAF1 RAP1A RAP1B RAPGEF1 RBX1 RCHY1 RELA RHOA RHOBTB2 RIPK2 RNF7 RPS6KA1 RPS6KA2 RPS6KA3 RPS6KA4 RPS6KA5 RPS6KA6 SAE1 SH2B1 SH2B2 SH2B3 SHC1 SHC2 SHC3 SHC4 SIAH1 SKP1 SKP2 SMURF1 SMURF2 SOCS1 SOCS3 SORT1 SOS1 SOS2 STUB1 TDO2 TP53 TP73 TPH1 TPH2 TRAF6 TRIM32 TRIM37 TRIP12 UBA1 UBA2 UBA3 UBA6 UBE2A UBE2B UBE2C UBE2D1 UBE2D2 UBE2D3 UBE2D4 UBE2E1 UBE2E2 UBE2E3 UBE2F UBE2G1 UBE2G2 UBE2H UBE2I UBE2J1 UBE2J2 UBE2K UBE2L3 UBE2L6 UBE2M UBE2N UBE2O UBE2Q1 UBE2Q2 UBE2QL1 UBE2R2 UBE2S UBE2U UBE2W UBE2Z UBE3A UBE3B UBE3C UBE4A UBE4B UBOX5 UBR5 VHL WARS1 WARS2 WWP1 WWP2 XIAP YWHAB YWHAE YWHAG YWHAH YWHAQ YWHAZ ZNF274

Column: 41598_2019_49718_MOESM2_ESM.xlsx-loading_of_pcs_of_CNV-Unnamed_0; 41598_2019_49718_MOESM2_ESM.xlsx-loading_of_pcs_of_CNV-GE-Unnamed_0
Caption: between different approach. Detailed estimation results of the PC loadings are provided in Table **S1**  Table S1
Genes (276): AADAT AANAT ABL1 ACAT1 ACAT2 ACMSD AFMID AIRE AKT1 AKT2 AKT3 ALDH1B1 ALDH2 ALDH3A2 ALDH7A1 ALDH9A1 ANAPC1 ANAPC10 ANAPC11 ANAPC13 ANAPC2 ANAPC4 ANAPC5 ANAPC7 AOX1 ARHGDIA ARHGDIB ATF4 BAD BAX BCL2 BDNF BIRC2 BIRC3 BIRC6 BRAF BRCA1 BTRC CALM1 CALM2 CALM3 CALML3 CALML5 CALML6 CAMK2A CAMK2B CAMK2D CAMK2G CAMK4 CAT CBL CBLB CBLC CDC16 CDC20 CDC23 CDC26 CDC27 CDC34 CDC42 CRK CRKL CSK CUL1 CUL2 CUL3 CUL4A CUL5 CUL7 CYP1A1 CYP1A2 CYP1B1 DDB1 DDB2 DDC DET1 ECHS1 EHHADH ERCC8 FANCL FASLG FBXO2 FBXO4 FBXW11 FBXW7 FBXW8 FOXO3 FRS2 FZR1 GAB1 GCDH GRB2 GSK3B HAAO HADH HADHA HERC1 HERC2 HERC3 HERC4 HRAS IDO1 IDO2 IKBKB IL4I1 INMT IRAK2 IRAK3 IRAK4 IRS1 IRS2 ITCH JUN KEAP1 KIDINS220 KLHL9 KMO KRAS KYNU MAP2K1 MAP2K2 MAP2K5 MAP2K7 MAP3K1 MAP3K3 MAP3K5 MAPK1 MAPK10 MAPK11 MAPK12 MAPK13 MAPK14 MAPK3 MAPK7 MAPK8 MAPK9 MAPKAPK2 MDM2 MGRN1 NEDD4 NEDD4L NFKB1 NFKBIA NFKBIB NFKBIE NGF NGFR NHLRC1 NRAS NTF3 NTF4 NTRK1 NTRK2 NTRK3 OGDH OGDHL PDK1 PIAS1 PIAS2 PIAS3 PIAS4 PIK3CA PIK3CB PIK3CD PIK3CG PIK3R1 PIK3R2 PIK3R3 PIK3R5 PLCG1 PLCG2 PML PPIL2 PRDM4 PRKCD PRPF19 PSEN1 PTPN11 RAC1 RAF1 RAP1A RAP1B RAPGEF1 RBX1 RCHY1 RELA RHOA RHOBTB2 RIPK2 RNF7 RPS6KA1 RPS6KA2 RPS6KA4 RPS6KA5 SAE1 SH2B1 SH2B2 SH2B3 SHC1 SHC2 SHC3 SHC4 SIAH1 SKP1 SKP2 SMURF1 SMURF2 SOCS1 SOCS3 SORT1 SOS1 SOS2 STUB1 SYVN1 TDO2 TP53 TP73 TPH1 TPH2 TRAF6 TRIM32 TRIM37 TRIP12 UBA2 UBA3 UBA6 UBA7 UBE2B UBE2C UBE2D1 UBE2D2 UBE2D3 UBE2D4 UBE2E1 UBE2E2 UBE2E3 UBE2F UBE2G1 UBE2G2 UBE2H UBE2I UBE2J1 UBE2J2 UBE2K UBE2L3 UBE2L6 UBE2M UBE2N UBE2O UBE2Q1 UBE2Q2 UBE2QL1 UBE2R2 UBE2S UBE2U UBE2W UBE2Z UBE3A UBE3B UBE3C UBE4A UBE4B UBOX5 UBR5 VHL WARS1 WARS2 WWP1 WWP2 YWHAB YWHAE YWHAG YWHAH YWHAQ YWHAZ ZNF274

Column: 41598_2019_49718_MOESM4_ESM.xlsx-Identified_GEs_with_B1-B3-Unnamed_1
Caption: straightforwardly show the merit of horizontal integration. Detailed estimation results are provided in Table **S3**  Table S3
Genes (207): AADAT AANAT ABL1 ACAT1 ACAT2 ACMSD AFMID AKT2 AKT3 ALDH1B1 ALDH2 ALDH3A2 ALDH7A1 ALDH9A1 ANAPC10 ANAPC11 ANAPC4 ANAPC5 ANAPC7 ARHGDIB ASMT ATF4 BAD BAX BCL2 BDNF BIRC3 BRCA1 BTRC CALM1 CALM3 CALML3 CALML5 CAMK2A CAMK2D CAMK4 CAT CBL CBLB CBLC CDC20 CDC23 CDC26 CDC27 CDC34 CDC42 CRK CUL1 CUL2 CUL3 CUL4A CUL4B CUL7 CYP1A1 CYP1A2 CYP1B1 DDB1 DDB2 DDC DET1 ECHS1 EHHADH ERCC8 FANCL FASLG FBXO4 FBXW11 FBXW7 FBXW8 FRS2 FZR1 GCDH GRB2 HADHA HERC4 HRAS IDO1 IDO2 IKBKB IL4I1 INMT IRAK1 IRAK3 IRAK4 IRS1 IRS4 ITCH JUN KEAP1 KIDINS220 KLHL13 KLHL9 KMO KYNU MAOA MAP2K1 MAP2K2 MAP2K5 MAP2K7 MAP3K1 MAP3K5 MAPK10 MAPK14 MAPK7 MAPK8 MDM2 MGRN1 MID1 NEDD4 NEDD4L NFKB1 NFKBIA NFKBIB NGF NGFR NRAS NTRK1 NTRK2 NTRK3 OGDH OGDHL PDK1 PIAS1 PIAS2 PIAS3 PIAS4 PIK3CA PIK3CB PIK3CG PIK3R1 PIK3R2 PLCG2 PML PPIL2 PRKCD PRPF19 PSEN1 RAF1 RAPGEF1 RCHY1 RHOA RHOBTB2 RIPK2 RNF7 RPS6KA3 RPS6KA5 RPS6KA6 SH2B1 SH2B2 SHC1 SIAH1 SKP1 SKP2 SMURF1 SMURF2 SOCS1 SOCS3 TDO2 TP53 TP73 TPH1 TPH2 TRAF6 TRIM32 TRIM37 TRIP12 UBA1 UBA2 UBA3 UBE2A UBE2B UBE2C UBE2D1 UBE2D2 UBE2D3 UBE2E1 UBE2E2 UBE2E3 UBE2F UBE2G1 UBE2G2 UBE2H UBE2J2 UBE2K UBE2L3 UBE2L6 UBE2M UBE2N UBE2NL UBE2O UBE2Q1 UBE2Q2 UBE2QL1 UBE2R2 UBE2S UBE2U UBE2W UBE3A UBE3B UBE4B UBR5 VHL WARS1 WARS2 WWP1 WWP2 XIAP

Column: 41598_2019_49718_MOESM6_ESM.xlsx-GE-CNV_regulations_with_C2-Bipolar_disorder_Pathway_1
Caption: Table S5
Genes (192): AADAT AANAT ACAT1 ACAT2 ACMSD AFMID AIRE AKT1 AKT3 ALDH1B1 ALDH2 ALDH3A2 ALDH9A1 ANAPC1 ANAPC10 ANAPC11 ANAPC13 ANAPC2 ANAPC4 ANAPC5 ANAPC7 AOX1 ARHGDIA ARHGDIB ATF4 BAD BAX BIRC3 BIRC6 BRCA1 CALM1 CALM3 CALML5 CAMK2B CAMK2G CAMK4 CAT CBL CBLB CDC16 CDC20 CDC23 CDC34 CRK CRKL CUL1 CUL2 CUL3 CUL4A CUL5 CUL7 CYP1A1 DDB1 DDB2 DET1 ECHS1 EHHADH FASLG FBXO4 FBXW11 FBXW7 FBXW8 GAB1 GCDH GRB2 HADH HERC2 HERC4 HRAS IDO1 IKBKB IL4I1 INMT IRAK2 IRAK4 IRS1 IRS2 JUN KIDINS220 KMO KRAS KYNU MAP3K1 MAP3K3 MAPK1 MAPK11 MAPK12 MAPK13 MAPK14 MAPK3 MAPK7 MAPK9 MAPKAPK2 MGRN1 NFKBIA NFKBIE NGF NHLRC1 NRAS NTF3 NTF4 NTRK1 NTRK3 OGDHL PIAS3 PIK3CA PIK3CG PIK3R2 PIK3R3 PIK3R5 PLCG2 PPIL2 PRDM4 PRKCD PSEN1 RAC1 RAF1 RAP1A RAPGEF1 RBX1 RELA RHOA RHOBTB2 RIPK2 RNF7 RPS6KA2 SAE1 SH2B1 SH2B2 SH2B3 SHC1 SHC3 SHC4 SIAH1 SKP1 SKP2 SMURF1 SMURF2 SOCS1 SOCS3 SORT1 SOS2 STUB1 SYVN1 TDO2 TP53 TPH1 TRAF6 TRIM37 TRIP12 UBA3 UBA6 UBA7 UBE2C UBE2D1 UBE2D2 UBE2E1 UBE2E2 UBE2E3 UBE2F UBE2G2 UBE2I UBE2J2 UBE2L3 UBE2L6 UBE2M UBE2N UBE2O UBE2Q1 UBE2QL1 UBE2R2 UBE2S UBE2U UBE2W UBE2Z UBE3A UBE3C UBE4A UBOX5 UBR5 VHL WARS1 WARS2 WWP1 WWP2 YWHAB YWHAE YWHAG YWHAH YWHAQ YWHAZ ZNF274

Column: 41598_2019_49718_MOESM7_ESM.xlsx-GE-CNV_regulations_with_C3-Bipolar_disorder_Pathway_1
Caption: Table S6
Genes (208): AADAT AANAT ABL1 ACAT1 ACAT2 ACMSD AFMID AIRE AKT1 AKT3 ALDH1B1 ALDH2 ALDH3A2 ALDH7A1 ALDH9A1 ANAPC1 ANAPC13 ANAPC2 ANAPC4 ANAPC5 ANAPC7 AOX1 ARHGDIA ARHGDIB ATF4 BAD BAX BCL2 BDNF BIRC6 BRAF CALM1 CALM3 CALML3 CALML5 CAMK2A CAMK2B CAMK2D CAMK2G CAMK4 CAT CBL CBLB CDC16 CDC20 CDC26 CDC34 CDC42 CRK CRKL CUL1 CUL2 CUL3 CUL4A CUL7 CYP1A1 CYP1A2 CYP1B1 DDB1 DDB2 DDC ECHS1 EHHADH FANCL FASLG FBXO2 FBXO4 FBXW11 FOXO3 FZR1 GCDH GRB2 GSK3B HADH HADHA HERC3 HERC4 HRAS IDO1 IDO2 IKBKB IL4I1 INMT IRAK2 IRAK4 IRS1 IRS2 JUN KMO KRAS KYNU MAP3K3 MAP3K5 MAPK1 MAPK10 MAPK11 MAPK12 MAPK13 MAPK14 MAPK3 MAPK7 MAPK8 MAPK9 MAPKAPK2 MGRN1 NEDD4L NFKB1 NFKBIA NFKBIB NFKBIE NGF NGFR NHLRC1 NRAS NTF3 NTF4 NTRK1 NTRK3 OGDH OGDHL PDK1 PIAS3 PIAS4 PIK3CA PIK3CB PIK3R1 PIK3R3 PIK3R5 PLCG1 PLCG2 PPIL2 PRDM4 PRKCD PRPF19 PTPN11 RAC1 RAF1 RAP1A RAPGEF1 RBX1 RELA RHOA RHOBTB2 RIPK2 RPS6KA1 RPS6KA2 RPS6KA4 RPS6KA5 SH2B1 SH2B2 SH2B3 SHC1 SHC4 SIAH1 SKP2 SMURF1 SOCS1 SORT1 SOS2 STUB1 SYVN1 TDO2 TP53 TPH1 TPH2 TRAF6 TRIM32 TRIM37 UBA3 UBA6 UBA7 UBE2C UBE2D1 UBE2E1 UBE2E2 UBE2F UBE2G2 UBE2H UBE2I UBE2J2 UBE2K UBE2L3 UBE2L6 UBE2M UBE2N UBE2O UBE2Q1 UBE2QL1 UBE2R2 UBE2S UBE2U UBE2W UBE3B UBE3C UBE4A UBE4B UBOX5 UBR5 VHL WARS1 WARS2 WWP1 WWP2 YWHAB YWHAE YWHAG YWHAH ZNF274

Column: 41598_2019_49718_MOESM5_ESM.xlsx-GE-CNV_regulations_with_C1-Bipolar_disorder_Pathway_1
Caption: Table S4
Genes (236): AADAT AANAT ABL1 ACAT1 ACAT2 ACMSD AFMID AIRE AKT1 AKT3 ALDH1B1 ALDH2 ALDH3A2 ALDH7A1 ALDH9A1 ANAPC1 ANAPC10 ANAPC11 ANAPC13 ANAPC2 ANAPC4 ANAPC5 ANAPC7 AOX1 ARHGDIA ARHGDIB ATF4 BAD BAX BDNF BIRC2 BIRC3 BIRC6 CALM1 CALM3 CALML3 CALML5 CALML6 CAMK2A CAMK2B CAMK2D CAMK2G CAMK4 CAT CBL CBLB CDC16 CDC20 CDC23 CDC27 CDC34 CDC42 CRK CRKL CSK CUL1 CUL2 CUL3 CUL4A CUL5 CUL7 CYP1A1 CYP1A2 CYP1B1 DDB1 DDB2 DDC DET1 ECHS1 FBXO4 FBXW11 FBXW7 FBXW8 FOXO3 FRS2 FZR1 GAB1 GCDH GRB2 GSK3B HAAO HADH HADHA HERC2 HERC4 HRAS IDO1 IDO2 IKBKB IL4I1 INMT IRAK2 IRAK4 IRS1 IRS2 ITCH JUN KEAP1 KIDINS220 KLHL9 KMO KRAS MAP2K1 MAP2K2 MAP2K5 MAP2K7 MAP3K1 MAP3K3 MAP3K5 MAPK1 MAPK11 MAPK12 MAPK13 MAPK14 MAPK3 MAPK7 MAPK8 MAPK9 MAPKAPK2 MGRN1 NEDD4 NEDD4L NFKB1 NFKBIA NFKBIE NGF NGFR NHLRC1 NRAS NTF3 NTF4 NTRK1 NTRK2 NTRK3 OGDH OGDHL PDK1 PIAS3 PIAS4 PIK3CA PIK3CB PIK3CD PIK3R1 PIK3R2 PIK3R5 PLCG1 PLCG2 PRDM4 PRKCD PRPF19 PSEN1 PTPN11 RAC1 RAF1 RAP1A RAPGEF1 RBX1 RELA RHOA RHOBTB2 RIPK2 RNF7 RPS6KA2 RPS6KA4 RPS6KA5 SAE1 SH2B1 SH2B2 SH2B3 SHC1 SHC2 SHC3 SHC4 SIAH1 SKP1 SKP2 SMURF1 SMURF2 SOCS1 SOCS3 SORT1 SOS2 STUB1 SYVN1 TDO2 TP53 TP73 TPH1 TRAF6 TRIM32 TRIM37 TRIP12 UBA6 UBA7 UBE2B UBE2C UBE2D1 UBE2D2 UBE2E1 UBE2E2 UBE2E3 UBE2F UBE2G1 UBE2G2 UBE2I UBE2J1 UBE2J2 UBE2K UBE2L3 UBE2L6 UBE2M UBE2N UBE2O UBE2QL1 UBE2R2 UBE2S UBE2U UBE2Z UBE3A UBE3B UBE3C UBE4A UBOX5 UBR5 VHL WARS1 WARS2 WWP1 WWP2 YWHAB YWHAE YWHAG YWHAH YWHAQ YWHAZ ZNF274
